Paper: PMC12415551
Gene lists read by software from the paper's tables and supplementary files (Rummagene). Names were converted to human gene symbols, whatever the organism studied; row order is not kept.

Column: dvaf016.nxml-Table_5-Unnamed_3
Genes (14): CORO6, DHCR7, ERICH1, GSDMB, ITSN1, LIMCH1, QRICH2, SLC45A4, SLX9, STK40, SULT2B1, TBC1D8, TNFRSF1B, TRIO
